Paper: PMC13648326
Gene lists read by software from the paper's tables and supplementary files (Rummagene). Names were converted to human gene symbols, whatever the organism studied; row order is not kept.

Column: SC-OLF-D6SC04689D-s001.pdf-82-Atom; SC-017-D6SC04689D-s001.pdf-82-Atom
Genes (12): C6, C5, C12orf57, C7, C2, BBS9, PLAC8, C9, SUPT20H, C3, C4A, TBL1XR1

Column: SC-OLF-D6SC04689D-s001.pdf-101-Atom; SC-OLF-D6SC04689D-s001.pdf-120-Atom; SC-017-D6SC04689D-s001.pdf-101-Atom; SC-017-D6SC04689D-s001.pdf-120-Atom
Genes (13): C12orf57, NUCLEOLIN, SUPT20H, C7, C9, C6, TBL1XR1, C5, C4A, C2, BBS9, C3, PLAC8
